Paper: PMC4759652
Gene lists read by software from the paper's tables and supplementary files (Rummagene). Names were converted to human gene symbols, whatever the organism studied; row order is not kept.

Column: v1.xml-Table_I-Antigen
Genes (5): CD14, CD4, CD69, CD8A, IL2
